Paper: PMC12130507
Gene lists read by software from the paper's tables and supplementary files (Rummagene). Names were converted to human gene symbols, whatever the organism studied; row order is not kept.

Column: 41598_2025_Article_1917.nxml-Table_4-Official_Gene_Symbol
Genes (19): ARHGDIB, CACNA2D1, CDC42, CFHR1, CFHR4, COLEC10, F5, FBLN5, GKN1, HMGB1, HSPH1, LAMB3, LCN2, MMP7, PEBP4, PZP, SCGB1D2, SOD2, VWF

Column: 41598_2025_Article_1917.nxml-Table_6-Official_gene_symbol
Genes (7): COL4A3, DNMT1, MDK, NDST1, NFAT5, RTN4, VEGFC
